Paper: PMC4043687
Source: Rummagene, which extracts columns of genes from supplementary tables. Genes are given as human symbols even where the study used another organism, and not in the table's order.

Column: 1297-9686-46-28-S2.docx-0-Gene1
Caption: in two overlapping fragments of 517 bp and 663 bp. Primers [See Additional file **2**]  Additional file 2: Table S2Primers for SETD7 and MAML3 promoter sequencing (P), promoter and exon 1 sequencing (PE) and microsatellite genotyping (MS). Table S3. Significant SNPs affecting BF FA composition (FDR = 0.05) in LDLA analyses in the F2 generation. Table S4. Analysis of a two QTL model on SSC8 for the most significant regions affecting BF FA composition. Table S5. Additive value affecting BF FA composition in 168 F2 animals for the SETD7:c.700G > T and ELOVL6:c.533C > T SNPs  Click here for file
Genes (6): ACTB B2M HPRT1 MAML3 SETD7 TBP
